Source: Rummagene, which extracts columns of genes from supplementary tables. Genes are given as human symbols even where the study used another organism, and not in the table's order.

Genes (5): ERCC2 ERCC4 ERCC5 XPA XPC
Column: 1897-4287-4-2-103.nxml--Cell_Line
Caption: LSD1 exhibited similar fold change expression in the microarray and real-time PCR analysis (Table **2**)  Control and XP complementation groups microarray and relative real-time PCR fold change expression levels after UV light irradiationcontrolXPAXPCXPDXPEXPFXPG

Paper: PMC2837287
